Paper: PMC11371671
Gene lists read by software from the paper's tables and supplementary files (Rummagene). Names were converted to human gene symbols, whatever the organism studied; row order is not kept.

Column: Table_3.XLSX-Sheet1-Gene_Symbol
Genes (77): FLG PHF8 GSN DSG1 TCHH PFN1 ACTB DUSP1 COL3A1 PSENEN CD74 GJB2 MPDU1 CERS5 JUP PLET1 MTERF4 RPL6 NAXE CFL1 RPL10 WDR54 KRTAP11-1 SH3BGRL3 RPL4 CALU RPL11 ACTG1 FNDC1 RPS17 UBB TAGLN TOX2 CASP14 PALLD SLC31A1 KRTAP7-1 RPL28 EEF2 ANXA8L1 DSP CDH1 S100A12 ITGB7 RPS11 EIF5A CREG1 GPRC5D CNFN DNAJB1 CDSN RPS26 CTSD AP5M1 RPL10A RPL18 KRT14 PRNP AHNAK SFN MST1R PAQR3 TMEM131L COL1A2 CIRBP PI3 KRT1 EEF1A1 PRRC2C SPARC KRT10 KRT17 UBA52 RPL8 EEPD1 COL1A1 GAPDH

Column: Table_4.XLSX-Sheet1-Gene_Symbol
Genes (75): CD99 CTSD PSENEN NEDD9 SPARC DSG1 ANXA8L1 PERP ANKRD13D UBA52 CD74 RAB25 KRT17 EEF1A1 UTP4 RPL10A ACTB TRIM29 RPS17 KRT1 COL3A1 KRT10 TOX2 SFN KIN RPL10 CASP14 COL1A2 CAPNS1 CIRBP RPL18 HSPB1 TCHH CFL1 WDR54 PDLIM7 SLC31A1 FLG DSP ANKRD24 ACTG2 JUP KPRP RPL6 PFN1 NFIC RPL28 GJB2 GPX3 RPS11 RPS26 EEF2 GAPDH CLDN1 CALU LY6G6C RPL23 RAC1 EIF5A RPL8 DCAF4 MRPS18C TECR KCTD1 CDSN CYB5R3 COL1A1 RPL18A PLET1 ZC3H10 PHF8 KRT14 PLP2 EXOC2 ACTG1

Column: Table_5.XLSX-Sheet1-Gene_Symbol
Genes (79): RPL18A JUP PFN1 MTERF4 RPL10 S100A2 KRT17 TMEM131L EEF2 KRT1 RPS17 RPS3 GAPDH COL1A2 COL3A1 EXOC2 RPL23 TCHH PI3 RPL28 SFN CASP14 ARMC3 RPL4 CREG1 KRT10 CALU TNXB ACTG1 CDSN PLEKHO2 TAGLN2 CAPNS1 RPL18 DMKN CDC42SE1 ZCCHC17 FAXDC2 VCAN MPDU1 CD74 RPLP0 EEF1A1 FLG PLET1 UBA52 SPARC RPS11 CFL1 RPL8 PDZK1IP1 DSP KRT14 EIF5A GJB2 GORASP2 NR4A1 TIMP1 ACTB LY6G6C PRNP PHF8 TOX2 FNDC1 LYZ FUBP1 RPS26 RPL6 EEPD1 KRT76 CTSO RPL10A KRTAP11-1 ZNF609 COL1A1 ITGB7 KRTAP7-1 PML AP5M1

Column: Table_6.XLSX-Sheet1-Gene_Symbol
Genes (171): RPL10A SULF2 TIMP1 RPL6 CFL1 LRRC15 NFIC RPS17 NABP2 EIF5A SPTBN1 TNXB PLD3 EP300 KRTAP7-1 BGLAP DMKN TFAP2A FKBP1A S100A16 CTSA GPRC5D RPL29 UBA52 ALDOA RPS10 RPL15 TMEM130 KPRP RPS3 HSPB1 ITGB7 CERS5 CIMIP2A PSORS1C2 RPL11 AHNAK GPX3 FLNA RPS11 EMD PLP2 GLRX S100A2 ACTN1 TECR PTBP1 TOB1 LYZ DNAJB12 KRT1 TAGLN SCD FAXDC2 JUP TPM1 CST6 MTERF4 GABARAP CASP14 RPLP0 WDR1 EEF1A1 FLG S100A11 TRIM29 TAGLN2 NFIX ACTG1 DSP COL3A1 CTSD RPL7 UBE2D3 ANXA8L1 VIM PSENEN VCAN SFN ARHGDIA RPL38 APEX1 TCHH CD74 SACK1C TOX2 EEPD1 SOS1 CD44 PML PRNP KRT17 SH3BGRL3 CALU RPL5 LY6G6C SRRM2 PLET1 RAC1 KRT80 PIK3R2 ACTB RPL18 RPL27A SLC31A1 PROM2 MYH9 DSG1 PHACTR4 DUSP1 GJB2 PLXDC2 TFG RPLP2 CDH1 KRT14 ANXA1 HINT2 ABI3BP BSG FN1 CYB5R3 SYVN1 CDKN1A ACTN4 EIF3H EEF2 ITM2B PI3 GSN RAB7A TP63 PDZK1IP1 CDSN IVL COL1A2 ALKBH7 LY6D COL1A1 ZNF830 ACO2 CREG1 RPL8 RPL9 PDZD9 KRTAP11-1 RPL12 UBB SPARC RPL4 NDUFA7 RPL23 IL36B RPS15 CAPNS1 RPS26 RPL10 PHF8 RPL28 WLS CTSO PFN1 KRT10 RPL35 SEMA3F SBSN GAPDH ST6GAL1 DHCR24 GATA3 RPL18A

Column: Table_7.XLSX-Sheet1-Gene_Symbol
Genes (71): HMGXB3 NFIC RPL8 RPL10A KRTAP8-1 CDSN RPS11 EEF1A1 ADIPOQ TRIM29 RPL28 KRT1 KRT14 LY6G6C GJB2 UBA52 SPARC KRTAP11-1 COL3A1 RPL23 CALU PSENEN TSNAX RPL18 ANO1 PTRH1 PLET1 PLXDC2 MTFP1 AHNAK KRTAP7-1 RPL11 PDLIM7 RPL6 UBB ACTG1 MPDU1 PHF8 RPL10 RUNX2 SFN RPS26 FLG EEF2 PSMD3 RPS17 HSPB1 CIMIP2A KRT10 RPL18A NFIX ARF3 CIRBP COL1A2 TCHH RPL4 RPLP0 GPRC5D DSP CFL1 TOX2 COL1A1 CD74 ANKRD13D SF1 KRT17 ACTB CAST CREG1 SCD JUP
